Paper: PMC9627113
Gene lists read by software from the paper's tables and supplementary files (Rummagene). Names were converted to human gene symbols, whatever the organism studied; row order is not kept.

Column: etm-24-06-11658.nxml--GeneSymbol
Caption: MMP24 were significantly increased and ETV4, METTL3, HMGA2, SOX2, and FGFR3 were significantly decreased (**Table II**)  Up- and downregulated stem cell related genes in HSC3 vs. R HSC-3 cells by microarray analysisMMP24NOGPAX8SOX9ETV4FGFR3HMGA2METTL3SOX2
Genes (9): ETV4 FGFR3 HMGA2 METTL3 MMP24 NOG PAX8 SOX2 SOX9
